Paper: PMC10781733
Gene lists read by software from the paper's tables and supplementary files (Rummagene). Names were converted to human gene symbols, whatever the organism studied; row order is not kept.

Column: 42003_2023_5747_MOESM10_ESM.xlsx-Figure_6e-Unnamed_1
Caption: analysis by contact with the corresponding author. Source data are available in Supplementary Data **7**  Supplementary Data 7
Genes (6): EGF, JAG1, MIF, NOTCH1, NOTCH2, NRP2
